Paper: PMC12463019
Gene lists read by software from the paper's tables and supplementary files (Rummagene). Names were converted to human gene symbols, whatever the organism studied; row order is not kept.

Column: ADVS-12-e02838-s001.docx-2-Gene
Genes (6): NDST1, TSPAN7, EOGT, PIGK, CPQ, TSPAN4
